Source: Rummagene, which extracts columns of genes from supplementary tables. Genes are given as human symbols even where the study used another organism, and not in the table's order.

Genes (361): ABCC4 ABHD14B ACAA2 ACACA ACBD5 ACBD6 ACLY ACO1 ACSL1 ACSL4 ACTR1B ACTR6 ADAMTS4 ADRA2A AFAP1 AGPAT5 AKR1C1 AKR1D1 ALCAM ANKRD40 ANO6 ANTXR1 ANXA5 APBA2 ARFGAP3 ARFIP1 ARHGAP1 ARHGEF18 ARL2BP ARPC1B ARRB1 ASAH1 ASNS ASRGL1 ASS1 ATG16L1 ATP1A3 ATP1B1 ATP2B1 AUTS2 BAG1 BDH2 BIRC5 BLMH BLOC1S4 BPGM C7 C8orf82 CACNA2D1 CACTIN CADPS CAMK4 CARMIL2 CARNMT1 CBFB CCDC137 CCNT1 CD9 CDK5RAP2 CDS2 CEP250 CEP41 CEP55 CERS2 CERT1 CFTR CKB CKMT1A CKS1B CLASRP CLIC4 CLPTM1 CNN3 CNTN1 CNTNAP1 COL4A1 COMMD10 COQ7 COTL1 COX17 COX6B1 COX6C COX7B COX7C CPLX2 CPNE7 CPT1A CRMP1 CRYZ CSNK1D CTSD CUL4A CYGB DAPK3 DBNL DCAF15 DCX DDAH1 DDX51 DEPTOR DIDO1 DMAP1 DNAJB2 DNAJB4 DNAJC17 DNAJC6 ECI2 EEA1 EEF1A2 EHBP1 EIF2B4 EIF4EBP1 EIF4H ELAVL2 ELAVL3 ELP2 ENDOD1 ENG ENO2 ENPP2 EOGT EP400 EPHX1 ERGIC3 ETV3 FADS2 FAR1 FASN FBXW11 FDFT1 FERMT3 FEZ2 FHL2 FLNC GAB2 GABARAPL2 GANAB GAP43 GBA1 GDAP1L1 GHDC GLG1 GOLGB1 GPD2 GPR50 GREM1 GRK2 GTF2A2 H4C8 HACD2 HAND2 HARS2 HMGCL HMGCS1 HPRT1 HSD17B12 HSPA1A HSPA4L IFI16 IGFBP5 IGSF3 INA INSM2 INTS2 ISLR KCTD15 KIF3A KRAS LCP1 LDB3 LEMD2 LEPROT LGALS1 LGALS3 LIG1 LMNA LTV1 MAB21L2 MAP1LC3B MAP3K1 MAPKAPK2 MARK1 MBNL1 MCU MDK MED22 MEMO1 METAP2 METTL15 MGST3 MLX MOV10 MRPL2 MRPL48 MRPS35 MRTFB MT-CO2 MTCL3 MYCN MYLK NAP1L1 NAPB NCBP3 NDUFA8 NDUFB5 NDUFC1 NDUFS8 NEDD4L NEFH NEFL NEFM NELL2 NFASC NFKB1 NFKB2 NOVA2 NQO1 NRBP1 NRGN NUCB2 NUCKS1 NUP210 NUSAP1 NXT1 OGFOD2 OPA1 ORMDL1 OTUD7B PARL PBXIP1 PDE2A PDK2 PDLIM4 PDZRN3 PEF1 PEG10 PHYHIPL PLXND1 PMM1 PNMA2 PPA2 PRCP PRKCE PRRC1 PSAT1 PSMG4 PTCD3 PURB PYGM QTRT2 RAB24 RAB39A RAB5B RASA4 RB1 RBM3 RCN1 RECQL4 RFK RIDA RNF185 RPL36AL S100A11 SAP130 SAP18 SCCPDH SCD SCD5 SCPEP1 SDSL SEL1L SELENOK SESN3 SEZ6L2 SH3BGRL3 SH3PXD2B SKP2 SLBP SLC10A4 SLC19A1 SLC25A10 SLC29A1 SLC38A2 SLC39A7 SLC5A3 SLC7A5 SLIT3 SLK SMN1 SMURF2 SMYD2 SNAP91 SPAG7 SRC SRM SRRM3 STK39 STMN2 STRBP STT3B STXBP1 SVIL SYN1 SYNGR1 SYNM TAF5L TAF6L TDRKH TENM4 TFRC TGOLN2 THEM6 THRAP3 TK1 TMCO1 TMEM119 TMEM165 TMEM167A TMEM245 TMPO TMSB10 TOMM20 TOR1AIP1 TP53I11 TPD52 TPM1 TPM3 TRAF2 TRAFD1 TRIM16 TRIM25 TRIM32 TRIM56 TRIO TRMT1 TSPAN3 TSPO TTC14 TTC38 TTC9B TTYH3 TUB TUBA1B TUBA4A TUBB3 TUT7 TXNRD3 UBAP2L UBE2C UBE2E2 USE1 USP40 VASP VCL WFS1 YIPF5 ZBTB1 ZNF316 ZNF696 ZNF706 ZYX
Column: mmc4.xlsx-Table_S4-Unnamed_2

Genes (215): ABHD14B ACAD8 ACSL4 ADRA2A ALCAM ANAPC15 ANKRD13D APOC3 APPL1 ARF5 ARHGAP17 ARHGEF17 ARMC10 ARX ASAH1 AUTS2 BAG1 BASP1 BDH1 BIN1 BIRC5 BLMH C19orf53 C2CD5 CACUL1 CADM1 CADPS CASP3 CBFB CD81 CDK2 CEP131 CHGB CHKA CLIC4 CLUH CMBL CNPY3 CNTFR CNTN1 COA3 COG3 COL4A1 COLEC11 COMMD10 COX15 CSDE1 CSNK1D CYGB DBNL DCXR DPYSL3 DSE DTL ECI1 EGLN1 EIF4H EMILIN1 ENG ENPP2 EP400 EPHX2 ERC1 EXTL2 FABP3 FADS2 FAM107B FAM241B FAR1 FAU FDFT1 FECH FERMT3 GAP43 GFRA2 GMPR2 GOLIM4 GPD1L GTF2IRD1 H1-5 H2BC26 HMGCL HMGCS1 IDI1 IGF2 IMPDH1 JAGN1 KCTD5 KHDC4 KHDRBS3 KIF11 KIF26B KIF3B KPNA2 LTN1 MAP2K6 MAP3K1 MAP7 MAPK14 MAPKAPK2 MBOAT2 MED22 MVD MXRA7 MYCBP2 NDFIP1 NDRG4 NDUFB6 NECAP2 NEFM NOVA2 NRDE2 NRGN NSG2 NUCKS1 NUP54 NUSAP1 OCIAD2 OPA1 OSBPL5 PAIP2 PARD3 PARL PCK2 PCNA PCNT PCYOX1 PDGFRB PEF1 PFN2 PHGDH PLEKHH3 PLIN2 POMP PPA2 PPP1R14A PPP2R5C PSAT1 PTPN23 PTPN9 PYGM RAB3A RAD17 REXO2 RFT1 RHOB RNF185 RPIA RPL10 RPL13A RPL24 RPL27A RPL36 RPL37 RPL4 RPS11 RPS8 RPTOR RTN1 S100A11 SCAF4 SCD SCD5 SDF4 SEC61G SERF2 SETX SEZ6L2 SFRP1 SH3PXD2A SLC10A4 SLC25A4 SLC2A1 SLC38A2 SLC5A3 SLC6A6 SLC75A1 SMYD2 SNRPC SPTBN2 STARD7 STAU1 SUCLA2 SUMF2 SVIL SYNM TARS2 TCF20 TDRD3 TELO2 TENM4 TK1 TMCO1 TMEM167A TMEM35A TMT1A TPT1 TRIM16 TSPAN3 TTC14 TTC28 TUT1 UBE2R2 UBE2T UHRF1 USE1 USP19 VAV2 VGF WRNIP1 XIRP1 ZKSCAN1 ZKSCAN8 ZNF696 ZYX
Column: mmc5.xlsx-Table_S5-Unnamed_2

Genes (46): ABHD14B ADRA2A ASAH1 AUTS2 BAG1 BIRC5 BLMH CADPS CLIC4 COL4A1 COMMD10 CSNK1D CYGB DBNL ENG ENPP2 EP400 FADS2 FAR1 FDFT1 FERMT3 HMGCL HMGCS1 MAP3K1 MED22 NOVA2 NUCKS1 NUSAP1 OPA1 PARL PEF1 PPA2 RNF185 SCD SLC10A4 SLC38A2 SLC5A3 SYNM TK1 TMCO1 TMEM167A TRIM16 TSPAN3 TTC14 USE1 ZNF696
Column: mmc6.xlsx-Table_S6-Table_S6_Proteins_That_Were_Significantly_Regulated_by_Regorafenib_and_DHODH_knockdown_in_the_neuroblastoma

Paper: PMC12275935
